Paper: PMC8432624
Gene lists read by software from the paper's tables and supplementary files (Rummagene). Names were converted to human gene symbols, whatever the organism studied; row order is not kept.

Column: Table_1.DOCX-0-STRING
Caption: PRMT5 in these databases, limiting the species to human. The results are listed in **Supplementary Table 1**  The interacting proteins of PRMT5 predicted in 6 protein-protein interacting databases  Click here for additional data file
Genes (9): H4C16, CLNS1A, H2AC20, WDR77, H4C1, COPRS, PRMT1, SNRPD1, CDK4

Column: Table_1.DOCX-0-IntAct
Genes (125): RPL15, EZH2, ZNF2, METTL3, SNRPE, GRB2, GABARAPL1, ARRB1, ING5, SFPQ, SETX, SPAG8, SNAI1, EHHADH, PRPF38A, CBX5, EPHB6, RIOK1, NUDCD2, CACNB2, AGO1, MYEF2, ESR2, PRR5, MTA1, EPB41L3, SMN1, SNRPB, ESR1, CUL4A, ELK4, SNRPN, E2F1, WDR77, HOXA9, CCAR2, CSNK1E, FAM76B, GAR1, MAGEB2, CLK1, SMAD7, AGO4, CCDC33, ZMYND19, AGO2, TNFRSF10A, SNRNP70, RBM23, NELFCD, POLR2C, ZDHHC17, CTDP1, ELOA, COPRS, PHYHIP, CUL4B, PLEKHA7, CLK3, SMAD2, SRGAP2, RBFOX2, JAK2, LDHAL6B, TRIB3, SKI, TRIM54, NTAQ1, H3-5, DRC4, CIRBP, YWHAB, PRMT5, RBM3, LNX1, ARRB2, KANK2, FARP2, MAP3K14, POLR2A, MCRS1, ARGLU1, SLU7, CALU, VCAM1, CDC37, LRRK2, LUC7L, SCN5A, IVL, TINAGL1, HDAC3, LSM6, EIF4A3, FN1, GATA3, YWHAZ, SNRPD1, ZNF436, RBFOX1, DNMT3A, IFT88, YWHAQ, CUL3, FBL, ZUP1, SF3A3, BCL2L14, AGO3, SMAD4, CDYL2, PLEC, SMAD3, RAB5A, JUN, AIRIM, LENG8, HOXC4, PIAS4, CRY1, RSRP1, GTPBP2, OLA1, CLNS1A, GRHL3

Column: Table_1.DOCX-0-MINT
Genes (47): YWHAB, WDR77, SCN5A, SLU7, E2F1, ARGLU1, AGO2, RBM23, SNRNP70, LUC7L, TRIB3, H3-5, SF3A3, CTDP1, LDHAL6B, MAGEB2, AGO1, ZUP1, YWHAZ, LENG8, SPAG8, GRHL3, CCAR2, PRPF38A, CLK3, GTPBP2, JUN, YWHAQ, SNAI1, ING5, FAM76B, CALU, MCRS1, NUDCD2, CLNS1A, RSRP1, EZH2, CBX5, COPRS, PRMT5, CLK1, PIAS4, ZNF2, HOXC4, CDYL2, ZNF436, NELFCD

Column: Table_1.DOCX-0-HPRD
Genes (45): SNRPN, CAPN1, CTDP1, JAK2, SNRPB, PHYHIPL, PARP1, PRMT1, YWHAG, MACROH2A1, PHF14, DNMBP, DDX21, H1-1, SNRPD1, SSTR1, DDX20, HP1BP3, H1-2, PRMT5, SUPT5H, WDR77, TYK2, CBX1, SMN1, FBL, H3-3B, JAK3, GEMIN4, RAN, SNRPD3, TOP1, JAK1, C1QBP, TUBB, HDAC1, YWHAQ, CBX5, RCC1, MBP, DEK, H2AX, H4C5, CLNS1A, OLA1

Column: Table_1.DOCX-0-PINA
Genes (188): POLR2H, RECQL5, CCAR2, MCRS1, TLE4, GTF2F1, AGO4, NELFB, GTF2B, TCEA1, CALU, POLR2J, MBP, FBXO6, TRAF4, DDX20, SIN3A, H1-1, VCAM1, UBE2Q2, PIK3C3, SMARCB1, PRR5, E2F1, GTF2H1, POLR2D, POLR2E, OLA1, VASP, CBX1, MYOD1, POLR2C, MAGOH, AGO3, ZDHHC17, H3-5, NELFE, GEMIN4, HDAC5, PIAS4, WWOX, YWHAG, WDR77, SNAI1, HECW2, SMURF1, FBL, LENG8, DHX15, SLU7, FN1, H2AC20, DNMT3A, CTDP1, MYOG, CCND1, CLK3, SMARCE1, H4C1, YWHAZ, COPRS, SNRPD3, FOXK1, CTNNBL1, LUC7L, H2AC4, TUBB, FBXO25, SHC1, DCAF8, COPS4, ARID1B, DET1, HSP90AA1, KHDRBS2, RAN, HDGF, SUPT5H, UBC, CLNS1A, AGO1, SNRPB, RBM23, SUPT6H, SCN5A, SPAG8, PARP1, SRGAP2, NELFA, PRPF38A, NUDCD2, CUL3, ING5, HSPA6, ZNF2, TUBA1A, INTS12, ARRB1, H3-3A, RCC1, AJUBA, HOXA9, H3C1, MED27, SMARCA4, SIRT7, SMN1, GTPBP2, CDYL2, CLK1, XRCC5, NELFCD, HDAC1, PAXIP1, YWHAB, GEMIN2, SNRPD1, UBD, INTS2, FAM76B, ZUP1, TCF3, RSRP1, GRHL3, YWHAQ, NUCLEOLIN, UBL4A, JAK3, MBD2, DST, HOXC4, EPB41L3, CSNK1E, POLR2A, SMARCC1, AGO2, SKI, PRMT1, SNRPN, SMARCA2, MACROH2A1, H1-2, MYSM1, MAGEB2, LDHAL6B, TOP1, VCP, PRDM1, SSTR1, JAK2, COPS7A, EZH2, TERF1, MEF2D, ERCC3, RELA, PAN2, DIO3, TRIB3, TERF2, HP1BP3, ARRB2, LSM11, PHF14, GTF2F2, INTS6, INTS1, TYK2, EIF4A3, XRCC6, ZNF436, DDX21, CAPN1, JAK1, SNRNP70, CUL4A, MED17, H2AX, DEK, POLR2B, SF3A3, CDK4, PHYHIP, C1QBP, ARGLU1, CBX5, ZNF224, INTS10

Column: Table_1.DOCX-0-BioGRID
Genes (204): DDB1, HECW2, CUL4A, ING2, H3C6, FBL, CLK1, HDGF, DNMT3A, ALKBH3, PHF1, LENG8, G3BP1, RPL23, MCRS1, CAPN1, FAM76B, DST, DYRK1A, H3-4, ARRB1, KRAS, FBXO6, VIRMA, EFTUD2, ZNF224, PLEKHA4, H2AC20, MBP, CRY1, OLA1, ESR2, KDM3A, FBXO25, ZNHIT6, SMARCE1, MAGEB2, GAN, H3C1, METTL3, LTN1, KDM4A, HDAC5, KDM6B, PDIA6, AGO3, SUPT5H, NELFCD, RANBP2, MRPL11, POLR2C, PDCD4, ARRB2, ARID1B, PHF2, ATG16L1, H4C16, MAGOH, SMARCB1, ING5, SBNO1, HNRNPH1, ILF3, CYLD, NR2C2, WDR77, BIRC3, PAXIP1, AHSA1, NUCLEOLIN, WDR5, BRD4, LSM11, CHTOP, AGO4, H4C1, EZH2, SREBF1, HDAC1, LRWD1, EIF4A3, EWSR1, MBD1, EP300, SMARCA4, RBM23, MYOD1, PAN2, PHYHIP, TYK2, PHF8, MYSM1, MYOG, HOXC4, CDK8, RIOK1, FUS, ZNF326, RELA, PPCS, ST7, NUDCD2, ACTN4, EGLN3, EIF2S1, MBD2, CUL3, SHARPIN, NSFL1C, CDK4, HRAS, CFLAR, KHDRBS2, MEF2D, JAK3, STUB1, ARGLU1, ID2, SNRNP70, PRMT5, VASP, SNRPB, H3-5, SF3A3, DUSP14, DCAF4L2, COPS4, NTRK1, POLR2A, BCL2L14, MYEF2, EPB41L3, GRHL3, KDM2B, CUL4B, KDM4C, CSNK1E, SIN3A, LSM6, MAP3K14, LUC7L, JAK2, KDM3B, MCM5, DYNC1H1, GLIS3, NBN, CCAR2, PPIE, DIO3, LDHAL6B, NRAS, CUL7, UBA2, CTNNBL1, NCBP1, PIH1D1, FOXK1, MTF1, AJUBA, CCND1, CARM1, ACO2, BRCA1, PDGFRA, FN1, PHB1, DNMT1, LSM4, PIK3C3, HOXA9, PRDM1, CLK3, CDYL2, COPS7A, HEXIM1, EZH1, DYNLT1, LARP7, COPRS, SNRPD1, CTPS1, GLI1, DCAF8, CCDC33, AGR2, GTPBP2, GAR1, FARP2, APEX1, CALU, JAK1, TRAF4, SMARCA2, CIRBP, CLNS1A, HSP90AA1, TRIM21, CTDP1, CDK19, RRP12, KDM1A, HSPA8, UHRF1
